Paper: PMC12102666
Gene lists read by software from the paper's tables and supplementary files (Rummagene). Names were converted to human gene symbols, whatever the organism studied; row order is not kept.

Column: ALZ-21-e70243-s002.docx-0-UPS; ALZ-21-e70243-s002.docx-1-Variable
Genes (11): UBE2Q1, SUMO3, UBE2H, UBE2Z, UBE2N, SMURF1, SUMO2, VCPIP1, PSMA4, UFC1, SUMO4
